Paper: PMC12343882
Gene lists read by software from the paper's tables and supplementary files (Rummagene). Names were converted to human gene symbols, whatever the organism studied; row order is not kept.

Column: 41467_2025_62709_MOESM3_ESM.xlsx-Supp_Data_2-Supplementary_Data_2_Nonsilent_variants_detected_in_lymph_node_WGS
Genes (18): REV1 C10orf90 PRSS37 SLC12A7 CAPZA3 DNAI4 COL10A1 DNAH8 HIPK3 FOXM1 BDH2 PRB4 TET2 UCHL3 ATP6V1C2 TBXA2R ABCA7 JUP

Column: 41467_2025_62709_MOESM3_ESM.xlsx-Supp_Data_3-Supplementary_Data_3_Top_100_genes_correlated_with_each_T-cell_gene_expression_program_score
Genes (91): ANK3 ICOS GIMAP5 ARID5B CD200R1 RESF1 CDHR3 SESN3 CYSLTR2 EEPD1 LY96 ST8SIA1 TTC39C NIBAN1 GPR183 IQGAP2 TPT1 RPL18 GIMAP7 DOCK10 THADA PASK IL7R SELL GLIPR1 RIMS2 FAAH2 PTPRC LDLR MAP3K5 THEMIS EML4 RPS11 ABLIM1 GCSAM COA3 LTB EPB41 BCL11B FMN1 SOCS3 CYTIP JAKMIP2 SGTB FYB1 AQP3 NLGN4Y SPON1 SERINC5 ADD3 TCF7 SYNE2 MAF CORO1B GNAQ AAK1 MAN2A1 ITGA4 CATSPERB APBA2 SPOCK2 EPHA4 GPR155 EEIG1 SORL1 LRIG1 ZFYVE28 B2M RPL35A GPCPD1 ESR1 TC2N SLC9A9 PLAC8 PATJ HNRNPLL GIMAP4 TNIK TRIB2 CMTM8 TRAT1 FAM169A MAN1C1 AOAH FLI1 GRAP2 NDUFAF2 GPRIN3 CRTC3 USP6NL PDE3B

Column: 41467_2025_62709_MOESM3_ESM.xlsx-Supp_Data_3-Unnamed_1
Genes (83): PLCL1 SVIL UBA52 TRABD2A SUGCT GRAP2 TMEM140 MAN1C1 KANK1 LRIG1 MAP3K5 TRAT1 S1PR1 GIMAP5 RNF125 IL7R TPT1 RPS12 ESR1 KLF3 TCF7 SARAF IRF1 ARID5B RPL18A TXK THEMIS SCML1 SERINC5 EPHA4 CCR7 RAP1GAP2 DPP4 PDE3B PLXNA4 ABLIM1 SPON1 RPS8 EEIG1 RPS27 CDHR3 RASA3 AAK1 MID2 GNAQ GIMAP4 SELL SPOCK2 GPR155 GCNT4 CSGALNACT1 MGAT4A TC2N FMN1 ANK3 IQGAP2 CYTIP KLF2 SORL1 SOCS3 CRYBG1 GREM2 FOS KCNQ1 DOCK9 NFIA SLC68A1 GIMAP7 ZNF516 PRKN PIK3IP1 CMTM8 AK5 FAM169A FAAH2 PLAC8 MPP7 NR3C2 ADD3 PATJ RFTN2 APBA2 CD55

Column: 41467_2025_62709_MOESM3_ESM.xlsx-Supp_Data_3-Unnamed_2
Genes (79): CCDC141 TSHR ARID5B SYNE2 IKZF2 RGS1 NIBAN1 TMEM140 UPP2 PCNX1 RTKN2 ZC2HC1A TTN IRAK3 STAM PDE4B LRIG1 ZC3H12D F5 PELI1 HS3ST3B1 CEP128 DUSP16 SLC16A10 BACH1 IL1R1 TNIK IL2RA DLGAP1 TENT5C ACVR1 SKAP1 IL32 CRADD TULP4 PDE3B PHTF2 IL12RB2 BCAS1 THADA EPB41 GNAQ CCR8 USP15 CARD16 SAT1 HNRNPLL SAMHD1 JMY EPHB1 FOXP3 UXS1 MALT1 DOCK10 RPS6KA5 MAP3K5 JAZF1 GPR155 ZNRF2 APOLD1 GBP5 ICOS AAK1 CYTIP RCAN3 TTC39C SORL1 SPOCK2 RORA FOXO1 EML4 PLCL1 LTB IQGAP2 CHST11 IL10RA CASK FAAH2 IL7

Column: 41467_2025_62709_MOESM3_ESM.xlsx-Supp_Data_3-Unnamed_3
Genes (86): ATP9A XXYLT1 ARHGAP24 CCND3 SRGAP3 LHFPL6 PLPP1 CHI3L2 MAP7 SFMBT2 HDAC9 FARP1 ELMO1 AHI1 LYN HIF1A GFOD1 SPDYE17 GOLIM4 NRP1 SPOCK3 PDE7B ANKRD55 TOR4A ADAMTS6 PRAG1 NEBL FNDC3A TOX2 INTS6L PAM CLNK TOX PHEX DISC1 PIP5K1B PCED1B CWC27 GMDS PCNX2 MYO7A XYLT1 PON2 ATP8B4 HIPK2 RBMS3 TBC1D3L SMCO4 LRRC28 PITPNM2 FZD3 MYO1E KCNQ5 DST KSR2 DOCK5 ADAMTS3 PRKCA SMAD1 COL8A1 PTPN14 ANK2 LYST CXCR5 FUT8 ACSBG1 FRMD4B DLC1 ITGA9 NCALD PTPRM ARNT2 PDE4D LDB2 MAML2 CD226 ASIC3 RDH10 GRAMD1B STK31 ITGB5 ST6GALNAC3 DGKH CDK14 ZNF75D PCBP3

Column: 41467_2025_62709_MOESM3_ESM.xlsx-Supp_Data_3-Unnamed_4
Genes (90): NEBL DGKH DST PON2 IL18RAP CD109 FAM3C ELMO1 MAP7 FNDC3B PHLDB2 KSR2 NHS SERPINE2 SPOCK3 FRMD4B CDK14 AGK ATP9A LHFPL6 PHEX SAMD4A XCL1 MYO1E PLEKHA7 FNDC3A LYST NCALD MAML2 ANK2 BACH2 SHC4 SRGAP3 MAGI1 INTS6L PAM PCED1B UGCG CLNK GRAMD1B MEF2A PDE4D PTPN14 HDAC9 TWSG1 CCDC91 GFOD1 GPD2 ITGB5 ADAMTS3 MTSS1 PTPRM ENOX1 ZNF704 ACSBG1 KCNJ6 ADAMTS6 COL8A1 PRKCA MS4A6A GOLIM4 AGFG1 ARNT2 ITGA9 CWC27 ARHGAP24 ZNF75D HIPK2 RBMS3 AHI1 LIMCH1 FARP1 NR4A2 NRP2 ATP8B4 BMERB1 CD200 RDH10 ZC3H12C CD226 SETBP1 TOX KCNQ5 PIP5K1B BARX2 DLC1 DISC1 EDARADD ST6GALNAC3 PDE7B

Column: 41467_2025_62709_MOESM3_ESM.xlsx-Supp_Data_3-Unnamed_5
Genes (86): PHEX HIPK2 PTPN14 VEZT PLEKHA7 NCALD ITGA9 GMDS ZC3H12C TNS3 ATP9A PPP3CA CCDC50 PTPN13 STAU2 MOXD1 BARX2 ITGB5 CLNK PLD1 SFMBT2 PTPRM CDK6 COL8A1 PIP5K1B ATP8B4 TRAF5 SLA CDK14 ARHGAP24 MSI2 ARNT2 RBPJ PDCD1 LYST APBB2 TOX PCED1B GOLIM4 RDH10 KCNQ5 FAM3C SHC4 SPOCK3 CD109 GBE1 PTPN11 SRGAP3 FGGY DST MAGI1 FUT8 XYLT1 LAG3 GRAMD1B FARP1 DOCK5 HDAC9 HIF1A PAM PTPN22 UGCG TOX2 SNX9 MYO7A ACSL4 PRKCA TRPS1 ANTXR2 MICAL2 AHI1 KIF6 MAST4 PDE7B KSR2 LYN PDE4D DOK5 JARID2 INTS6L NEBL ADAMTS6 LRRC28 MEF2A DAPK2 MYO1E

Column: 41467_2025_62709_MOESM3_ESM.xlsx-Supp_Data_3-Unnamed_6
Genes (83): PITPNC1 BCL11B MPP7 RBMS1 CCL5 VIPR1 SAMD3 ANKRD18A TANC2 RNF144A SLAMF7 F2R ABLIM1 SVIL KLF3 SHISAL2A SORL1 DPP4 P2RY8 AOAH CHN2 STK17A CYTIP ST8SIA1 ANK3 CPQ GIMAP5 RASGRP2 EMB ITGA4 ADD3 MGAT4A RIPOR2 TTC9 LRIG1 OVGP1 JAM3 SLC9C1 PIP4K2A SPOCK2 GRAP2 KLF2 SELL PTGER2 IL10RA PATJ KCNA3 GIMAP7 SERINC5 IQGAP2 CLDND1 PRKN ZNF433 THEMIS CATSPERB EPHA4 LYAR ADGRG2 PLAC8 GZMK TCF7 TPRG1 NR3C2 PDE3B ERP27 AAK1 FMN1 TXK ZBTB12 CD55 ITM2B EML4 DOCK9 IL7R MYC S1PR1 TC2N SYNE2 ANKRD30BL LDLRAP1 DOCK10 MAN1C1 FXYD2

Column: 41467_2025_62709_MOESM3_ESM.xlsx-Supp_Data_3-Unnamed_7
Genes (65): SORL1 SH2B2 LTB OLFML2B ZNF524 GNAQ ZNF653 SPATA32 MCM8 SVIL SNED1 REDIC1 SPOCK2 IGFLR1 RGPD3 GLIPR1L2 IQGAP2 SEMA4C PSME3IP1 TSPAN18 SUSD4 NT5E IL19 BCL9 PCSK5 DNASE2 EHD3 GPR157 FXYD7 ANK3 ASPH THEMIS CA3 BTK FMN1 C3orf49 GSTM1 GON7 CDK18 IGF1 LASP1NB EPHA4 SPDYE12 CILK1 IL7R NR3C2 NHSL2 CROCC ATP6V0A1 H2AJ SPART MCAM AAK1 NBPF20 ELOF1 S100A6 CPNE4 SELL HIGD2A MMD SH3BP5 BRPF3 TNFRSF13C SCUBE3 GLIPR1

Column: 41467_2025_62709_MOESM3_ESM.xlsx-Supp_Data_3-Unnamed_8
Genes (67): GLUL CTBP2 PTH2R PLXDC2 WNT2B LAT2 C12orf60 NCF2 ITM2C ZBTB39 MEIS2 HPGDS MBOAT2 ALAS1 PTCD1 HLA-DPB1 B3GALNT1 CLN3 P2RY14 ATXN1L LAIR1 IRAK3 AKAP12 IL33R PPM1H GOLGA8Q DMD DAPK1 EPB41L4A ALK C12orf75 SWI5 RHOBTB3 DUSP6 RPP14 TTLL12 ZNF521 TAGLN CPA3 FSTL4 MYOF SEMA6A PLAUR HPGD ARHGAP28 JMJD4 GABRR2 ARRB1 IL9R OPCML B4GALT2 PLEKHH1 BACE2 CTNS OLFML2B GADD45G IL3RA DOCK4 SYK TRIM2 KLRB1 BTK NDUFAB1 MYPOP MSRB3 IRF2BPL ZNF589

Column: 41467_2025_62709_MOESM3_ESM.xlsx-Supp_Data_3-Unnamed_9
Genes (79): COX6B1 SASH1 CALD1 MRPL18 RPL37A BACE2 SH3BP5 IFITM2 ME1 ZNF516 SRRM5 VAMP5 H2AC16 SERINC5 GCOM1 FTH1 HOXC8 RPL18 KYNU COX7C RBM47 NME2 MBOAT2 CYB5R1 TXLNB RPS19 AQP3 NOL7 TTYH1 RPS8 RPL27 ARG1 IFITM1 SCRIB C17orf67 COQ2 PPFIBP1 ABCA1 CTSB HLA-DRB1 CYSLTR2 NR1H3 LDHB HNMT LGALS1 FTL TPT1 NDUFA1 ZFHX2 CCDC51 TMEM179B HLA-DPB1 KEAP1 CLN3 SLC2A6 MYOF S1PR4 KCNMA1 CTNND1 TRAPPC2L TNFAIP2 CMYA5 APLP1 CCR6 PRDX2 RPL7A LAMA3 CD74 FLT3LG LTB GFER SLC1A3 TIMP1 IFNGR2 PSME1 DOCK4 ATRAID RPS21 RPL15

Column: 41467_2025_62709_MOESM3_ESM.xlsx-Supp_Data_3-Unnamed_10
Genes (80): COL5A3 LRP12 SLC8B1 RABL2A PNO1 PGAP3 TIMM44 CDC25B ORAI2 MAP3K12 UCP2 RHD SLC36A1 ICA1L DEPDC1 MARCHF9 TBPL1 GGCX H2BC11 DPYSL2 STMN1 ASB2 PTGR3 RNASEH1 MRPS18B EIF3B TCFL5 FKBP8 TEX22 ZNF263 NMU C1RL DNAJC17 ELAC2 MARF1 DLAT NKAP AARS2 VARS1 MED24 SECTM1 YKT6 WIPI2 SMPD2 SERINC5 RNF157 VNN2 COPS7A CAMSAP2 MIER2 ABTB1 SRSF9 RNF166 CPT1B NOTCH2NLC MORN1 CEP131 RIMKLB PPARGC1B POLR3C BEND3 GRID2 FUNDC1 CHKB ZC3HC1 AP4B1 LSM10 FHL1 ADAM12 SUGCT TAB1 SLAMF7 SLC35G1 PSMD3 SRSF8 APOM MRPS26 SPSB3 DHRS13 TENM3

Column: 41467_2025_62709_MOESM3_ESM.xlsx-Supp_Data_3-Unnamed_11
Genes (85): RPL18 EMP3 RPL34 RPL11 NUDCD2 RPL29 PRDX1 HLA-A SLC31A2 RPL39 S100A4 FAU RASGRP2 RPL28 CTSZ RPL19 JOSD2 LMNA RPS12 RPL13 RPS24 RPS29 PRR16 MAGIX RPL18A SLC22A5 LGALS3 VIM ACTG1 THAP5 TOX3 CRIP1 LGALS1 THEMIS2 TPT1 ENPP2 SCAND1 RPS23 S100A11 ATP5MG RPS18 RPL36 SNTG2 GPR157 CCDC194 TNS1 STOML1 RPL12 PMFBP1 FMNL2 RPS28 TMSB10 SLCO2B1 FTH1 RPS8 RPS14 RPS4X CAPG GREM2 RPL13A S100A10 RPL30 RPL38 KYNU DNAAF11 COX8A S100A6 SH3BGRL3 MTURN PSAP RPS27 RPS15 RPLP2 RPLP1 RPL35A VCAN RPS27A RPL7A JAG2 COX7C TMSB4X MIF ME1 FTL RPS15A

Column: 41467_2025_62709_MOESM3_ESM.xlsx-Supp_Data_3-Unnamed_12
Genes (81): RPL37 RAB34 RPL14 DUSP23 RPS26 GPR160 YBX3 MTFR1L RACK1 RPS7 ZNF672 GBP1 GADD45B EMC6 RPL13 EMILIN2 NDUFC2 RPL19 TBX21 RPL37A ETS2 SLC25A11 MTMR7 MT1F PRDX1 RPS29 MAP9 PSD EEF1A1 RPL7A TPT1 RPS15A GBA1 CNBD2 RPS3A CEP68 SULT2B1 B2M IL7R ABHD16A CLEC11A BAD ANAPC13 RPL18 SNX17 C19orf53 RPL36 SOD2 HDGF RPS13 RPS9 CD37 STXBP5L PTGDR ACTB PELO SELENON RPLP1 SLC15A3 THAP3 GGACT HOOK1 NT5M CFL1 RPL13A NUDC YPEL3 CD8B LTA SMIM29 UBA52 RPS8 RAVER2 SNRPB2 RPL27A CNPPD1 ZNF687 METTL13 OAZ1 FAU BLOC1S4

Column: 41467_2025_62709_MOESM3_ESM.xlsx-Supp_Data_3-Unnamed_13
Genes (62): TMEM216 CSRP2 TMEM9 IFITM2 PPM1L GRAP ZNF597 C18orf32 CETN3 CD7 SAMD3 POMGNT2 YBX3 ZNF683 S100A4 MED22 ACTB MKKS CD8A ITM2C ITGA1 CCL5 PTGDR CD8B PRB1 GZMA HPS6 NBEAL2 HCST MVB12B GP6 RPP21 GAB3 CDH4 CCDC120 GZMK DAPK2 CARD9 ATG4D PARP8 CCNDBP1 LRP10 AOAH KIAA0825 HOPX STK17A CDHR2 TC2N NELL2 UBXN11 FCRL6 KIRREL2 CTSW GRAP2 LSP1 PLK5 NUGGC SYTL2 CATSPERT GNLY CABYR PPP3CA

Column: 41467_2025_62709_MOESM3_ESM.xlsx-Supp_Data_3-Unnamed_14
Genes (75): THEMIS MCTP2 B2M NELL2 PTPRC CXCR6 APMAP EOMES ITM2B STK17A CADM1 PITPNC1 PRR5L SLAMF7 P2RY8 SESTD1 PRF1 DKK3 YBX3 PIP4K2A GAS7 NKG7 TPRG1 DTHD1 GRAP2 CYBA PTPRK PECAM1 PYHIN1 PARP8 KIAA0825 CNR2 CMC1 GZMA KLRG1 SGCD CCL5 LMTK3 ABLIM1 GZMK LINGO2 PDGFD PTPRCAP ITGA4 GPR174 EPHA4 PPP2R5C SYTL2 COL19A1 C1orf21 SLF1 C12orf75 TC2N RGS6 HSF2BP PPP2R3A C12orf42 CLDND1 TTC9 MGAT4A TGFBR2 KLRK1 NKIRAS1 CATSPERB LITAF AOAH PPP2R2B PTGDR CD8B CST7 RALGPS2 SAMD3 SYNE1 HLA-B TENM1

Column: 41467_2025_62709_MOESM3_ESM.xlsx-Supp_Data_3-Unnamed_15
Genes (80): PRDM1 PGK1 MCTP2 FBXO32 PTMS LRRC28 LYST CADM1 PAM ATP8B4 ANTXR2 NELL2 CRIM1 PIP5K1B CBLB SERPINB1 GZMA DMRT2 ATP9A IGF2R RAB27A FASLG PTPN3 PDE4D FUT8 KSR2 CDK14 TRAF5 SH2D2A DUSP4 PDE7B RNF19A PDCD1 PRKCA BHLHE40 DTHD1 LRBA PRDM8 ITGA9 CTSW PRF1 MAST4 MOXD1 GZMK VCAM1 GNPTAB VEZT PPP2R3A DAPK2 COL8A1 FGGY NCALD FLT1 HAVCR2 NKG7 MTSS1 CST7 CDK6 LITAF SMIM43 TOX2 LAG3 SFMBT2 RUNX3 TIMD4 ACSL4 GAS7 TRPS1 CCL5 FAM3C IL1RAP CD38 GZMB SNX9 VPS37B APBB2 FARP1 ELAPOR1 CD7 RDH10

Column: 41467_2025_62709_MOESM3_ESM.xlsx-Supp_Data_3-Unnamed_16
Genes (98): FANCA STMN1 FANCD2 TOP2A KIF11 KIFC1 RAD54L CENPP IQGAP3 BUB1B EXO1 KIF23 CENPF MYBL2 CHEK1 CDC6 RRM2 CIP2A CDK1 NDC80 KIF14 RAD51AP1 CENPU RACGAP1 UHRF1 FAM111B EZH2 CDC45 ESCO2 NCAPG POLE2 SPC25 KIF15 TPX2 RAD51 CDC25A E2F8 MCM10 ANLN MND1 SHCBP1 ZGRF1 AURKB TICRR KIF4A TTK DIAPH3 MKI67 KNTC1 PLK4 DEPDC1B CEP152 HELLS MELK CCDC150 FANCI NEIL3 DNA2 BUB1 ECT2 BRCA1 CENPI SKA3 KIF18B PBK CKAP2L BRCA2 STIL ARHGAP11A CLSPN GINS1 CDC25C ATAD2 KIF24 CENPE CIT DLGAP5 SMC4 POLQ E2F7 NCAPH HJURP NUF2 WDR62 NCAPG2 BRIP1 FOXM1 ZNF367 SGO1 KNL1 GTSE1 WDR76 ASPM GEN1 FANCB DTL ATAD5 CDCA2

Column: 41467_2025_62709_MOESM3_ESM.xlsx-Supp_Data_3-Unnamed_17
Genes (89): IFIT3 DDX60 GBP1 APOL6 LGALS9 RIGI NLRC5 IFIH1 TRIM25 CLEC2D IQGAP2 TRIM22 HERC5 IFI44 AIM2 SLFN5 GBP5 EPSTI1 SLFN12L ISG15 PNPT1 IFI6 IL12RB2 ZCCHC2 EIF2AK2 HELZ2 PGAP1 ISG20 IFI16 OAS1 CMPK2 SAT1 PLSCR1 IFI44L PLCL1 LY6E OASL HAPLN3 TNK2 TRIM14 PHF11 EFNA5 TDRD7 HELB MX2 MX1 HSH2D SP100 DDX60L UBE2L6 TTC39B ST6GAL1 IFIT5 N4BP1 DLGAP1 ZBP1 PPM1K SAMHD1 IRF7 IFI35 OAS3 HERC6 IFIT1 STAT1 PML RNF213 RUFY4 SAMD9L USP18 XAF1 OAS2 DHX58 TTC39C TNFSF13B TRANK1 RPS6KA5 PARP9 CHST11 SP110 TMEM140 LAP3 SAMD9 PARP12 LAMP3 STAT2 RSAD2 PARP14 IFITM1 ST8SIA1

Column: 41467_2025_62709_MOESM3_ESM.xlsx-Supp_Data_3-Unnamed_18
Genes (85): KLRG1 CARD19 PEX16 GDPD5 SAMD3 ANXA1 DPEP2 NDUFB8 PRR5L C12orf75 UPP1 EMP3 RPS4X LRP1B PRF1 AOAH GSAP FLNA ACTB KBTBD8 GRAP2 SPON2 RAP1GAP2 KIAA0825 CX3CR1 CATSPERB SOCS2 FOS P2RY8 RGS9 HLA-A ADAM8 TFEB IL10RA HLA-B B2M ATG2A FGFBP2 PLPPR2 PPIA TZMP1 ARL8A ADAM22 HLA-G CETN3 KLRC1 GZMA PPP2R2B RPL10 TC2N ASAH1 SPRYD4 AFG2B SEMA4C VAMP2 CENPQ HLA-C TRIM46 RPS19 TCF7L2 KLF2 HSD17B10 GNLY PTGDR DNAAF9 NKG7 OSBPL1A ZCCHC18 COL10A1 PLEK RAP2B CDKN2D SYTL2 RNF125 THEMIS MYO1F GALNT3 MVB12B GIMAP1 CCL5 ADAMTS17 FCRL6 MCTP2 PRKN ADGRG1

Column: 41467_2025_62709_MOESM3_ESM.xlsx-Supp_Data_3-Unnamed_19
Genes (93): RPS13 EEF1A1 TMSB10 RPLP2 PGAM1 PFN1 RPL13A DNAJC25-GNG10 TOMM7 RPL39 NICN1 RPL13 GAPDH RPL19 RPL7A RPL28 FAU UBA52 LAGE3 RPS29 RPL29 RPL37 RPL35 RPS2 NLRC4 RPS18 ITM2A RPS21 RPS15 RPL34 RPL15 ATP5F1E MIF HLA-A CLIC1 PCBP1 RPL12 CTSD RPS8 RPL18A MID1IP1 LGALS1 PSMA4 RPS28 HCST RPL37A RPS27 NDUFA2 ALDOA PTMA IFITM2 CFL1 S100A4 RPS27A RPL38 ENO1 RPS9 TMSB4X RPL11 CHMP2A RPS12 RPS15A MT2A RPL10A RPS19BP1 RPL3 TSPO MRPL51 COX6A1 LY6E RPS6 RPLP0 SH3BGRL3 RPL30 RPS5 RPS19 RPS14 TALDO1 RPLP1 RAN CD52 TPI1 MYL6 ACTB DBI RPL8 RPL10 LDHA RPL27 SOX30 ACTG1 RPL36 RPL18

Column: 41467_2025_62709_MOESM3_ESM.xlsx-Supp_Data_3-Unnamed_20
Genes (94): HSP90AA1 ABTB2 HBEGF RAB11FIP1 TSPYL4 DNAJB4 HSPA1B HSPE1 ANGPTL4 DNAJB1 CHORDC1 UBC JUN BAG3 TRIM26 UBB HSPA6 C12orf76 HSPD1 SNAP23 DNAJA4 NUDC HSPB1 HSPA1A GPX1 HSPA4L NEU1 CACYBP HSP90AB1 SYNM ANKRD33B SOD1 SERPINE1 CSF1 BAIAP2 HIKESHI MOCS2 CSRP2 SF3B2 KLHL28 NUDT4 SERPINH1 CCT3 NAALAD2 MATR3 SNX3 FXR1 HYPK PTGES3 KBTBD6 ANKRD42 CPEB4 MAPT CKS2 CCT2 RBPMS CHRNA5 TCP1 IER5 CTNNAL1 PLOD2 BEND4 MBNL2 HPS5 CGAS RPS6 THBS1 DNAJB6 ZFAND2A PPP1R3C HSPA4 STIP1 RPL39 AHSA1 CCT4 PRRG4 HILPDA DNAJA1 MORF4L2 LDLR MRPL18 HSPA8 AZIN1 USPL1 GADD45B FKBP4 ANKRD37 FBXL14 RPS15A HSPE1-MOB4 ENPP3 HSPH1 PPP1R15A ST13

Column: 41467_2025_62709_MOESM3_ESM.xlsx-Supp_Data_3-Unnamed_21
Genes (90): HDAC9 TNF SAMD4A SQLE CCL3 CD200 GRAMD1B ITGB5 EDARADD ARHGAP24 FAM3C ARNT2 AGK TNFRSF9 CCL4 BARX2 XCL1 FARP1 PDE4D CDK6 ADAMTS3 KCNJ6 XCL2 ANKRD10 RDH10 BACH2 IFNG PTPN14 ZEB2 INTS6L HIPK2 SPRY1 ADGRE5 DST IL18RAP IGF2R KSR2 SGMS2 DLC1 NCALD ADAMTS6 ENOX1 MEF2A NDFIP2 EGR3 TIAM2 ITGA9 PTPN11 ATP9A NR4A3 CDK14 GOLIM4 AHI1 PHF6 CCDC190 ZC3H12C QTMAN CD226 CWC27 GPD2 GNG4 MBNL2 GAPDH COL8A1 NR4A2 CLNK HIF1A MAP7 REL EGR2 AGFG1 ATP8B4 LHFPL6 PIP5K1B TNIP3 PHEX SHC4 CD109 PDE7B NFKBID PAM MYO1E POU2AF1 SETBP1 ADAMTSL3 FASLG CD82 KCNQ5 TOX NEBL
